Paper: PMC5429826 (part 2 of 2)
Source: Rummagene, which extracts columns of genes from supplementary tables. Genes are given as human symbols even where the study used another organism, and not in the table's order.

Column: 41598_2017_1005_MOESM2_ESM.xlsx-Illumina_TruSeq-Gene
Caption: of CCS scores is skewed to the right when plotted as a histogram (Figure **S2**)  Table S2
Genes (1227): A1BG, AARD, ABCB10, ABHD15, ABHD16A, ABHD16B, ABTB3, ADARB2, ADAT3, ADGRA2, ADM2, ADRA1B, ADRA1D, ADRA2A, ADRA2C, ADRB1, ADRB3, AEBP2, AFG2B, AGAP2, AGPAT1, AJAP1, AJM1, AKIRIN1, AKIRIN2, AKT1S1, ALKBH6, ALKBH7, ALX3, AMER2, AMH, AMN, ANGPTL6, ANKRD24, ANKRD33B, ANKRD54, ANKRD9, ANKS6, ANO8, ANTKMT, APC2, APOE, APOLD1, ARGLU1, ARHGAP23, ARHGAP27, ARID3A, ARL10, ARL6IP4, ARMS2, ARPP19, ARRDC2, ARTN, ASB18, ASCL1, ASCL2, ASCL4, ASIP, ATAT1, ATOH7, ATOH8, ATP6V0E2, ATP6V1G2, AUH, AVP, B3GALT4, B3GALT6, B3GAT2, B3GNT6, B3GNT9, B4GALNT4, BAALC, BAD, BAG6, BAIAP2L2, BARX1, BASP1, BATF3, BBC3, BBLN, BCAS4, BCL11B, BCL2L10, BCL3, BEND4, BEST2, BHLHA9, BHLHE22, BHLHE23, BHLHE41, BICRA, BLOC1S3, BLOC1S4, BMP6, BMP8A, BMP8B, BOD1, BOK, BOP1, BTBD17, BTNL9, C10orf53, C10orf95, C11orf86, C11orf96, C12orf75, C14orf180, C15orf61, C1QBP, C1QL1, C1QL4, C1QTNF12, C1QTNF4, C1QTNF8, C1orf115, C1orf122, C1orf35, C20orf144, C20orf203, C22orf39, C2CD4A, C2CD4B, C2CD4C, C2CD4D, C2orf72, C5orf63, C6orf132, C6orf136, C6orf15, C6orf47, C8orf82, C9orf40, C9orf50, CABLES1, CABP1, CACNG8, CALHM6, CALY, CAMK2N1, CAMK2N2, CASKIN1, CAVIN3, CBX6, CBY3, CCDC102A, CCDC107, CCDC117, CCDC166, CCDC184, CCDC3, CCDC71L, CCDC85B, CCDC85C, CCHCR1, CCM2L, CCN2, CCNI2, CCNK, CCSAP, CD27, CD8A, CDC42EP5, CDH22, CDK5R2, CDKN1C, CDKN2A, CDKN2B, CDKN2D, CDSN, CDV3, CDX1, CDX2, CEBPA, CEBPB, CEBPD, CENPA, CENPV, CFAP410, CFAP73, CFD, CHADL, CHCHD10, CHCHD4, CHERP, CHKA, CHRAC1, CHST13, CIMAP1B, CITED4, CLDN5, CLEC11A, CLIC3, CLIC6, CLK3, CLN5, CLPSL2, CLTA, CMPK2, CMTM4, CMTM7, CNNM1, CNNM3, COL11A2, COMTD1, COX16, COX18, COX20, COX5A, COX7A2L, CPOX, CRACDL, CRB2, CRCT1, CREG1, CREG2, CRH, CRIP2, CRLS1, CRMP1, CRTAP, CST3, CTF1, CTHRC1, CTU1, CTXN1, CXCL11, CYB5D1, CYBA, CYLC2, DACT3, DAXX, DBP, DCAF10, DDAH2, DDN, DDR1, DHH, DHRS13, DHX16, DIPK1C, DISC1, DLEU7, DLGAP3, DLL3, DMRT2, DMRTA2, DMRTB1, DMWD, DNAL4, DND1, DNLZ, DOHH, DPM3, DPY30, DRD4, DSPP, DTX1, DUSP1, DUSP15, DUSP2, DUSP23, DUSP28, DUSP8, DXO, DYNLT4, EBF4, ECSCR, EFCC1, EFHD1, EFHD2, EFNA2, EGFL8, EGLN1, EGR4, EHMT2, EID2, EID2B, EIF4EBP1, ELFN1, EME2, EMX1, EN1, EN2, ENDOG, EPHX3, EPM2A, EPOP, ERICH4, ERVFRD-1, ESPN, EVA1B, EVX1, EVX2, EXOC3L4, EXOSC6, FA2H, FAM110A, FAM110C, FAM110D, FAM117B, FAM120AOS, FAM162B, FAM163B, FAM171A2, FAM174B, FAM174C, FAM181B, FAM20C, FAM219B, FAM241A, FAM43B, FAM53A, FAM89A, FAM89B, FAM8A1, FBRSL1, FBXL15, FBXL17, FBXL6, FBXO17, FBXO2, FBXO27, FBXO41, FDX1, FEV, FGF11, FGF19, FGF2, FGF22, FGF3, FGF4, FGFBP3, FGFRL1, FIGNL2, FIZ1, FJX1, FKBP14, FKRP, FLOT1, FMN2, FOXA1, FOXA2, FOXB1, FOXB2, FOXC1, FOXC2, FOXD1, FOXD2, FOXD3, FOXE1, FOXE3, FOXF1, FOXF2, FOXG1, FOXI2, FOXI3, FOXK1, FOXL1, FOXL2, FOXO1, FOXQ1, FRAT1, FRAT2, FSCN2, FSTL3, FUOM, FUT4, FXN, FZD8, GABBR1, GADD45GIP1, GAL3ST2, GAL3ST3, GALR3, GAS1, GATA4, GATA5, GATA6, GATAD1, GBX1, GBX2, GCGR, GCH1, GCLM, GCSH, GDF6, GDF7, GFRA4, GGACT, GID4, GJA3, GJC2, GJD3, GLCCI1, GLI4, GLRX5, GLTPD2, GNA12, GNG10, GNG5, GNL1, GOLGA6L6, GOLPH3, GP9, GPANK1, GPC2, GPR135, GPR150, GPR153, GPR25, GPR27, GPR6, GPR62, GPR88, GPSM3, GPX4, GRID2IP, GRIN2C, GRIN2D, GRIN3B, GRK1, GRP, GRSF1, GSC, GSC2, GSG1L, GSX1, GSX2, GUCY2D, HABP4, HACD1, HAGHL, HAND2, HAPLN2, HAPLN4, HBM, HCN2, HCN4, HCRT, HDGF, HDGFL1, HEPACAM, HES2, HES3, HES4, HES5, HES6, HES7, HHEX, HHIPL1, HIC1, HLA-A, HLA-B, HLA-C, HLA-DMA, HLA-DMB, HLA-DOA, HLA-DPA1, HLA-DPB1, HLA-DQA2, HLA-DQB1, HLA-DQB2, HLA-DRA, HLA-DRB1, HLA-DRB5, HLA-E, HLA-F, HLA-G, HMGA2, HMX1, HMX3, HNRNPA0, HNRNPD, HOXA10, HOXA11, HOXA13, HOXA4, HOXA5, HOXB2, HOXB4, HOXB9, HOXC12, HOXC13, HOXC9, HOXD1, HOXD11, HOXD13, HOXD8, HOXD9, HRCT1, HRH3, HRK, HS3ST3A1, HS3ST3B1, HS3ST4, HSBP1L1, HSD11B2, HSD17B8, HSPA12B, HSPB6, HSPB7, HTRA1, HTRA3, HTRA4, HYPK, IBA57, ID4, IDUA, IER3, IER5, IER5L, IFFO2, IGFBP1, IGFBP2, IGFBP3, IGFBP4, IGFBP5, IGFBP6, IGFBP7, IGFBPL1, IL17D, IL17RE, ILDR2, INA, INAFM1, INIP, INPP5E, INSM1, INSM2, IRF2BP2, IRF2BPL, IRS2, IRX2, IRX3, IRX4, ISCU, ITPKA, JPH2, JPH4, JRK, JRKL, JUND, KANK3, KAZALD1, KBTBD11, KBTBD13, KCNC3, KCNG2, KCNH2, KCNK12, KCNK4, KCNS1, KCTD1, KCTD12, KCTD2, KCTD8, KIAA2013, KIFC2, KISS1R, KLF1, KLF13, KLF14, KLF16, KLF2, KLF5, KLHDC7B, KLHL21, KLHL35, KLRG2, KREMEN2, KRT10, KRTAP17-1, L1TD1, LAG3, LCE3B, LCE3C, LDB3, LEMD2, LENG9, LFNG, LHPP, LHX3, LINGO3, LIPT2, LKAAEAR1, LMNTD2, LMO2, LMTK3, LONRF1, LONRF2, LOXL1, LRP11, LRRC10B, LRRC26, LRRC47, LRRC4B, LRRC58, LRRN4CL, LSM11, LST1, LTB, LTBP3, LTC4S, LURAP1L, LY6G6F, LY6H, LYL1, LYPD1, LYRM4, LYSMD2, MAB21L4, MADCAM1, MAF, MAFA, MAFF, MALL, MANEAL, MAP1S, MAP3K10, MAP6, MAP6D1, MAPK8IP2, MARCHF9, MARCKS, MARVELD1, MAS1L, MAZ, MBD2, MCAT, MCCD1, MCRIP1, MCRIP2, MCUR1, MDFI, MDFIC, MED19, MED30, MEDAG, MEGF9, MESP1, MESP2, METRN, METTL26, MEX3A, MEX3C, MEX3D, MFHAS1, MIB2, MICA, MICB, MICU3, MIMS2, MIXL1, MLNR, MLYCD, MMP23B, MMP25, MN1, MNT, MNX1, MOAP1, MOG, MOSMO, MOSPD3, MPIG6B, MPST, MPV17L, MPV17L2, MRM1, MROH6, MRPS34, MSRB2, MSX1, MTCL3, MTHFSD, MTRFR, MTX1, MXD4, MXRA8, MYCL, MYCN, MYDGF, MYPOP, MZT2B, NAGPA, NANOS1, NAT14, NAT16, NCCRP1, NCR3, NDN, NDUFAF8, NEIL2, NENF, NEU1, NEURL1, NEURL1B, NEURL3, NEUROD2, NEUROG1, NFE2L3, NFKBIL1, NHERF2, NHLH1, NHLH2, NHLRC1, NICOL1, NKX1-2, NKX2-1, NKX2-3, NKX2-4, NKX2-5, NKX3-1, NKX3-2, NKX6-1, NKX6-2, NLGN2, NLRP6, NMB, NMU, NOL12, NOTCH4, NOTO, NOVA2, NOXA1, NPB, NPFFR1, NPTX1, NPTX2, NPW, NR2F6, NRG2, NRGN, NRL, NRM, NRTN, NRXN2, NSMCE3, NT5C, NTN1, NTN3, NTN5, NTSR2, NUDT15, NUDT19, NUDT8, NXPH4, OLIG1, OLIG2, ONECUT3, OR12D2, ORMDL1, OSCAR, OTP, OTUD1, OTUD7A, OVCA2, OVOL2, P3H3, P3H4, PABPN1, PALM2AKAP2, PANK1, PARD6G, PAWR, PAX1, PBX2, PCBD2, PCDH8, PCP2, PDCD2, PDCD7, PDE6G, PDF, PDX1, PDXP, PEAK3, PET117, PEX11G, PFN3, PGBDF, PGLS, PGP, PGRMC2, PHLDA1, PHLDA2, PHOX2A, PIF1, PIK3R2, PIM3, PITHD1, PKDCC, PLAC9, PLD6, PLIN1, PLPP6, PLPPR3, PLSCR3, PM20D2, PNMA1, PNMA2, PNMA8A, PNMA8B, PNRC1, POFUT4, POGK, POU3F1, POU3F2, POU3F3, POU4F1, PPIF, PPM1N, PPP1R11, PPP1R13L, PPP1R14C, PPP1R18, PPP1R27, PPP1R3D, PPP1R3E, PPP1R3G, PPP1R9B, PPT2, PRDM13, PRDM6, PRDM8, PROB1, PROSER2, PRR15, PRR18, PRR3, PRR35, PRR5-ARHGAP8, PRR7, PRRC2A, PRRT1, PRRT3, PRRT4, PRRX2, PRSS22, PRSS27, PRSS33, PRXL2C, PSMB8, PSMB9, PSORS1C2, PSPN, PTF1A, PTGDR2, PTGER1, PTGES2, PTGIR, PTH2, PTMS, PTPMT1, PTPRCAP, PTRH1, PUSL1, PWWP2B, PXMP2, PYURF, RAB11FIP3, RAB11FIP5, RAB26, RARG, RARRES1, RASAL3, RASIP1, RASL10A, RASL10B, RASSF5, RAX, RAX2, RBM15B, RBMXL2, RCC1L, RCCD1, RDH10, RDH14, REX1BD, RGL2, RGS19, RGS9BP, RHOD, RHOU, RILP, RING1, RIOX1, RLN3, RNF11, RNF135, RNF149, RNF151, RNF170, RNF187, RNF19B, RNF222, RNF39, RNPC3, RPL14, RPL28, RPP21, RPP25, RPRML, RPS24, RTN4RL1, RTN4RL2, RXRB, SAC3D1, SACK1D, SACK1E, SACK1F, SACK1H, SALL3, SAMD1, SAMD11, SAMD5, SAP30, SAP30L, SAPCD1, SAPCD2, SARM1, SAXO5, SBK1, SBK2, SCAF1, SCARF1, SCARF2, SCGB3A1, SCRT1, SCRT2, SCT, SDF2L1, SDHAF1, SELENOK, SELENOO, SEMA6B, SEMA6C, SET, SETD6, SF3A2, SFPQ, SFT2D3, SH2B2, SH2B3, SH2D6, SH3RF3, SHANK1, SHANK3, SHB, SHE, SHH, SHISA2, SHISA7, SHISAL2A, SHOX2, SHROOM1, SIGLEC15, SIGMAR1, SIM2, SIPA1, SIX3, SIX5, SKI, SKIDA1, SKOR1, SLAIN2, SLC10A4, SLC15A3, SLC15A4, SLC16A11, SLC16A8, SLC1A5, SLC25A10, SLC25A26, SLC25A29, SLC27A3, SLC2A13, SLC2A4RG, SLC33A2, SLC35D3, SLC35E1, SLC44A4, SLC48A1, SLC49A3, SLC66A3, SMAD6, SMAD7, SMIM12, SMIM13, SMIM43, SMTNL2, SNRNP70, SNTA1, SNTB2, SNX18, SNX20, SOBP, SOCS1, SOCS7, SOD3, SOST, SOWAHA, SOWAHC, SOX1, SOX11, SOX12, SOX17, SOX18, SOX21, SOX4, SOX8, SP5, SP8, SP9, SPATA2L, SPEG, SPHK1, SPR, SPRED3, SPRN, SPSB4, SPTBN4, SRCIN1, SRD5A1, SRF, SRP19, SRRM3, SRSF2, SRSF8, SSBP4, SSC4D, SSC5D, STH, STK35, SVOP, SYDE1, SYNGR3, SYPL2, TACR2, TACSTD2, TAF10, TAF4, TAF6L, TAL1, TAMALIN, TAP1, TAP2, TAPBP, TBC1D12, TBKBP1, TBR1, TBX1, TBX2, TCF15, TCF19, TCF7, TDRP, TFAP2E, TFAP4, TGFB1, THEM6, TIGD1, TIGD5, TIMM29, TIMP2, TLCD1, TLX1, TLX2, TLX3, TMED7, TMEM119, TMEM121, TMEM121B, TMEM134, TMEM151A, TMEM151B, TMEM158, TMEM160, TMEM165, TMEM178A, TMEM200B, TMEM200C, TMEM229A, TMEM235, TMEM278, TMEM42, TMEM61, TMEM64, TMEM65, TMX4, TNF, TNFAIP2, TNFRSF13C, TNRC18, TNXB, TOR4A, TP53INP2, TP53RK, TPGS1, TPRN, TPRX1, TRADD, TRAPPC14, TRAPPC5, TRIB1, TRIL, TRIM10, TRIM11, TRIM14, TRIM15, TRIM26, TRIM27, TRIM31, TRIM39-RPP21, TRIM41, TRIM47, TRIM67, TRIM7, TRIM71, TRIQK, TRIR, TRNP1, TSBP1, TSEN34, TSLIG3C, TSPAN10, TSR3, TTC22, TTC36, TTC9, TTC9B, TTLL11, TUSC1, TUSC2, TWIST1, TWIST2, TXNRD3, TYMP, TYSND1, UBALD1, UBALD2, UBAP1L, UBE2V1, UBE2Z, UBFD1, UCN, UNC119B, UNCX, UQCRFS1, URAD, UTF1, UTS2R, VARS1, VARS2, VAX1, VAX2, VEGFA, VGF, VGLL2, VHL, VMAC, VSIG10L, VSTM2B, VSTM2L, VSX1, VWA1, VWA7, VWC2, WDR86, WEE1, WFIKKN1, WHR1, WIPF3, WNT1, WNT10A, WNT6, WRNIP1, WTIP, XKR6, XXYLT1, YBX2, YBX3, YY1, ZAR1, ZBED11, ZBED3, ZBED8, ZBED8L, ZBTB12, ZBTB42, ZBTB7A, ZC3H12D, ZC3HAV1L, ZCCHC24, ZCCHC3, ZDHHC24, ZFP36L2, ZFP57, ZFPM1, ZFTA, ZIC2, ZIC5, ZMYM5, ZMYM6, ZNF219, ZNF268, ZNF358, ZNF367, ZNF414, ZNF444, ZNF467, ZNF503, ZNF575, ZNF579, ZNF580, ZNF628, ZNF703, ZNF771, ZNF775, ZNF784, ZNF787, ZNF837, ZNF853, ZNRF1, ZNRF2, ZNRF3, ZXDC

Column: 41598_2017_1005_MOESM2_ESM.xlsx-Whole_Genome_Sequencing_WGS-Gene
Caption: of CCS scores is skewed to the right when plotted as a histogram (Figure **S2**)  Table S2
Genes (15): KIR2DL4, KRTAP5-5, KRTAP9-6, OR2T35, PPIAL4A, PPIAL4C, RIMBP3B, RIMBP3C, SIRPB1, TMEM191B, TPSB2, TRIM64, USP17L10, USP17L3, USP17L8
